Paper: PMC11274835
Source: Rummagene, which extracts columns of genes from supplementary tables. Genes are given as human symbols even where the study used another organism, and not in the table's order.

Column: children-11-00797.nxml-Table_1-Name_of_the_Syndrome
Genes (35): SMARCE1 SMARCC2 CEP290 TMEM67 TMEM107 PDHB FKRP ARID1B SMARCB1 TCTN2 ARID1A GLI3 POMK TMEM216 SMARCA4 SMARCD1 TMEM231 POMT2 FKTN DPF2 NSD2 MKS1 LETM1 SOX4 RPGRIP1L ARID2 CRPPA CC2D2A B4GAT1 PDHX POMGNT1 B9D2 PHGDH POMT1 DAG1
